Paper: PMC7343631
Source: Rummagene, which extracts columns of genes from supplementary tables. Genes are given as human symbols even where the study used another organism, and not in the table's order.

Column: oncotarget-11-2597-s002.xlsx-Fusion_genes-Supplementary_Table_1_High_confidence_fusions
Genes (7): FBXO22, LEPROT, MAST2, WDFY2, PABIR3, MORF4L1, PTEN

Column: oncotarget-11-2597-s002.xlsx-Fusion_genes-Unnamed_6
Genes (9): GABRA5, TOM1L2, MYEF2, YJU2B, POLR1D, DGKB, CAMKK1, NASP, LEPR
